Paper: PMC9351334
Source: Rummagene, which extracts columns of genes from supplementary tables. Genes are given as human symbols even where the study used another organism, and not in the table's order.

Column: v1.xml-TABLE_1-Subject
Genes (8): C12orf57, C2, C3, C4A, C5, C6, C7, C9
